Source: Rummagene, which extracts columns of genes from supplementary tables. Genes are given as human symbols even where the study used another organism, and not in the table's order.

Genes (5): ARRDC2 NFIL3 SLC22A31 WHRN ZNF778
Column: MOL2-18-2684-s002.xlsx-Supplementary_Table_4-Unnamed_7

Paper: PMC11547231
